Paper: PMC3493450
Gene lists read by software from the paper's tables and supplementary files (Rummagene). Names were converted to human gene symbols, whatever the organism studied; row order is not kept.

Column: pgen.1003031.s012.xls-Sheet1-Unnamed_0
Caption: is shown in Figure 1. Full numerical results of the screen are shown in **Table S1**  Primary screen results. Raw number values of the RNAi screen indicated by human ortholog name, Drosophila gene name and CG number. Mean value and standard deviation (SD) included for NMJ morphology parameters of bouton number, branch number and synaptic area, and for NMJ functional parameter of evoked excitatory junctional current (EJC) amplitude. Sample sizes ≥6 NMJs and ≥3 animals for morphology and function measurements.(XLS)  Click here for additional data file
Genes (71): PIGA, GALNT11, BMPR1A, HK1, SULF1, HS6ST3, XYLT1, PMM2, EXT1, PIGM, GANAB, FUT8, MAN1B1, POGLUT1, POMT2, UGT8, MGAT2, GPC4, MOGS, B4GALT7, SLC35D1, SLC2A1, POFUT1, GALNT10, GBE1, NANS, C1GALT1, B3GALT5, OGT, GYS1, LGALS9B, EXTL3, UAP1, GALNT2, ALG8, GUSB, GPI, EXT2, IDUA, CHSY1, B3GAT3, CSGALNACT1, GALT, RFNG, HS2ST1, SLC35B2, GALNT1, ARSB, POFUT2, FUT5, ST6GAL1, SLC35A2, GALNT7, DAG1, NDST2, IDS, PIGB, GMPPA, POFUT3, CHPF, ALG11, UGDH, UGCG, SLC35C1, FUCA2, HK2, GCK, PGM1, MAN1A2, ALG10, GLB1

Column: pgen.1003031.s013.xls-Sheet1-Secondary_Screen_-_Morphology_Bouton_number
Caption: was conducted using independent RNAi lines obtained from the VDRC and Harvard TRiP collections (**Table S2**)  Secondary screen results. Raw number values for the secondary screen results indicated by human ortholog name, Drosophila gene name and CG number. The two independent IDs for RNAi lines are shown. For all retested lines, morphological quantification for NMJ bouton number (top) and evoked excitatory junctional current (EJC) amplitude (bottom). All results are shown as fold-changes compared to genetic control. Sample sizes are ≥6 individual animals per genotype. Replication of primary screen result is indicated in the final column as Y, and failure to replicate indicated as N.(XLS)  Click here for additional data file
Genes (13): HK1, SULF1, ST6GAL1, GALT, POFUT3, MAN1B1, GYS1, GALNT1, ALG8, B3GAT3, PIGA, MAN1A2, HS6ST3
